Paper: PMC11535031
Source: Rummagene, which extracts columns of genes from supplementary tables. Genes are given as human symbols even where the study used another organism, and not in the table's order.

Column: 41598_2024_77453_MOESM2_ESM.xlsx-Upregulated_genes-gene_name
Genes (62): ABCB5, ADGRG2, AFM, ANKRD63, AQP2, BEX1, CASP14, CCN6, CHRNA4, CRIPTO, CYP17A1, DACT2, EPHA5, GABRB3, GMNC, HABP2, HHATL, IL1RAPL2, KCNJ1, KRT20, LEFTY1, LHCGR, LHX1, LIX1, LRRTM4, MAPK4, MDFIC2, MGAM, MTNR1A, MUC15, NMRK2, NPHS2, NRAP, NTSR2, OPCML, PAH, PASD1, PCDHA11, PROM1, PRR15L, PWWP3B, SALL3, SCN2B, SHISA3, SLC10A2, SLC12A1, SLC12A3, SLC13A2, SLC22A8, SLC34A1, SLC6A15, SLCO1A2, SORCS1, SOSTDC1, TACR3, TCEAL5, TFAP2B, TMEM207, TRIM63, TUBB4A, TUNAR, UMOD

Column: 41598_2024_77453_MOESM3_ESM.xlsx-Sheet1-id
Genes (508): AADAC, AADACL3, ABCC12, ACER1, ACTL8, ADAMTS14, ADH7, ADRB1, AFM, AGR3, AIPL1, AKNAD1, AKR1B10, ALB, AMH, AMPD1, AMTN, ANKRD22, ANKRD30B, ANXA8, APOA1, AQP8, ARGFX, ARHGAP36, ARL6IP4, ARRDC5, ASCL1, ATP1A4, ATP6V1B1, ATP6V1C2, AWAT2, BATF, BBLN, BCO2, BFSP2, BIK, BLID, BLK, BLOC1S1, BNIPL, BRDT, C10orf120, C10orf90, C16orf82, C1QL1, C20orf203, C22orf31, C4BPB, C6orf141, C8G, C9orf152, CACNA1I, CACNG2, CACNG4, CACNG6, CALB2, CALML5, CALML6, CALY, CAPS, CATSPER4, CBLC, CCDC78, CCDC83, CCL1, CCL25, CCL26, CCL5, CCL7, CCNA1, CCNO, CCT8L2, CD19, CD7, CD79A, CDH18, CDHR4, CEACAM16, CEACAM20, CEACAM5, CEL, CELA1, CFAP107, CGB5, CGB7, CHST5, CHST8, CKM, CKMT1B, CLEC2L, CLEC3A, CLEC4M, CNGB1, COL7A1, COMP, COX7A1, COX7B2, CPA5, CPNE7, CRABP2, CRISP1, CRX, CRYGA, CSAG2, CSAG3, CSF2, CSF3, CST1, CST2, CT45A1, CTRC, CXCL13, CXorf65, CYP11A1, CYP17A1, DAZL, DCAF4L2, DDX4, DDX53, DERL3, DMRT2, DMRT3, DMRTC2, DNAJC5G, DQX1, DRP2, DSC3, DSG3, ECE2, ENTHD1, EREG, ETV3L, FAM133A, FAM184B, FAM24B, FAM47C, FBXO2, FCER2, FCRL2, FCRL4, FCRL5, FCRLA, FGF23, FGF3, FGF8, FMR1NB, FNDC7, FOSL1, FOXA1, FOXI1, FSD1, GABRA6, GABRB3, GFRAL, GIP, GJB6, GLRA3, GLT6D1, GNAT1, GNB3, GOLGA8G, GPR139, GPR149, GPR32, GPX2, GREM1, GTSF1L, GUCA1A, GUCY2F, HABP2, HAMP, HAS1, HBA2, HBQ1, HCRT, HCST, HES7, HHIPL2, HMGA2, HMSD, HPX, HS3ST4, HSD11B1, HSH2D, HTR1D, HTR2C, HTR3E, HUS1B, IFI30, IFNB1, IFNE, IFNG, IGLL1, IL11, IL17C, IL19, IL1RAPL2, IL2RG, IL4, IL40, IL6, IQCF1, IRF4, IRGC, ISL1, ISL2, ITPKA, JSRP1, KCNA7, KCNH5, KCNN4, KHDC1L, KISS1, KLF17, KLK1, KLK10, KLK11, KLK8, KLRC2, KRT13, KRT14, KRT15, KRT16, KRT26, KRT4, KRT5, KRT6A, KRT6B, KRT6C, KRTAP10-11, KRTAP10-12, KRTAP5-10, KRTAP5-8, LAG3, LBX1, LCN1, LEUTX, LGALS14, LHB, LIN28B, LRTM1, LTB, LY6D, LY6H, LYPD1, LYPD4, MAB21L2, MAGEA10, MAGEA3, MAGEA4, MAGEB18, MAGEC1, MAGEC2, MAGEC3, MAPK4, MATN4, MEI1, MGAM, MMP1, MMP10, MMP3, MOBP, MPP4, MRPL12, MRPL41, MS4A1, MS4A12, MSMB, MTNR1A, MUC12, MUC15, MUC16, MUC5B, MYB, MYBPH, MYH16, MYH6, MYL10, MYL11, MYL2, NANOG, NANOS2, NDST4, NDUFA3, NEUROD1, NICOL1, NIPAL4, NKX2-1, NKX2-5, NLRP5, NLRP7, NLRP8, NOBOX, NPEPL1, NPFFR2, NPSR1, NRAP, NTF4, NTSR2, OBP2A, ODF1, OPALIN, OPRK1, OR10G3, OR10W1, OR11A1, OR13A1, OR13D1, OR13J1, OR1A1, OR1I1, OR1K1, OR1N1, OR2B2, OR2D3, OR2H2, OR2M4, OR3A3, OR4K2, OR51A7, OR51D1, OR52D1, OR52N5, OR56A1, OR5A1, OR5AU1, OR6C75, OR6S1, OR6Y1, OR7D4, OR8S1, OTUD6A, P2RX5, PABPN1L, PADI1, PAEP, PAGE1, PAH, PAX4, PCDHA11, PDCL2, PENK, PGLYRP2, PHOX2B, PI3, PIP, PITX1, PITX3, PLA2G2A, PLA2G2F, PLAC1, PLSCR5, PNOC, POU2AF1, POU4F1, POU5F2, PPEF2, PPP2R2C, PRH2, PRKCG, PROM1, PROP1, PRR23A, PRR23C, PRRX2, PRSS22, PRSS3, PRSS38, PRSS55, PSAPL1, PSMB11, RAB25, RAB26, RAX, REEP2, RESP18, RETN, RFX6, RGS17, RGS20, RNF113B, ROMO1, RTBDN, RTL1, RUFY4, S100A8, SAA4, SACK1A, SAGE1, SALL4, SAMD7, SARNP, SBSN, SCGB1C1, SCGB2A2, SCN1A, SCN2B, SCNN1B, SDR16C5, SERPINB13, SERPINB2, SERPINB3, SERPINB4, SERPINB5, SERPINC1, SERPINI2, SFN, SFTPA2, SFTPB, SI, SIX3, SLC10A2, SLC22A10, SLC22A8, SLC38A8, SLC5A5, SLC6A14, SLCO1B3, SNCG, SOCS1, SOSTDC1, SPACA4, SPACDR, SPAG11B, SPATA21, SPATA3, SPDEF, SPDYC, SPIB, SPMAP1, SPMIP6, SPOCD1, SPRR1A, SPRR1B, SPRR2A, SPRR2D, SPRR2E, SPRR2F, SPRR3, SRRM3, SSX1, SSX3, STAP1, STRA6, STRC, SULT1A3, SUMO4, SYCE1L, SYNGR3, SYT17, TAAR5, TAC3, TAF7L, TAS2R13, TAS2R46, TBR1, TBX1, TCL1A, TEKTL1, TFF1, TIMP1, TLX2, TMEM158, TMEM190, TMEM40, TMEM86B, TMPRSS11B, TNFRSF13B, TNFRSF17, TNFRSF18, TNFSF14, TNNC2, TNNI3, TNNT1, TNS4, TPD52L3, TPTE, TRIM60, TRIM63, TRIML2, TRNP1, TSSK1B, TTC24, UCN2, UPK1A, VAT1L, VAX1, VCX, VCX3A, VHLL, VWA3A, WFDC10B, WNT10B, WNT16, WNT4, WNT7B, WNT8A, ZAN, ZBED2, ZBP1, ZC3H11D, ZFP42, ZG16B, ZGLP1, ZNF716, ZNF735, ZPBP2, ZSCAN10

Column: 41598_2024_77453_MOESM5_ESM.pdf-0-Gene
Genes (7): CD44, CDK4, CDK6, E2F1, GAPDH, RB1, ZBED3
